Paper: PMC9992864
Source: Rummagene, which extracts columns of genes from supplementary tables. Genes are given as human symbols even where the study used another organism, and not in the table's order.

Column: pnas.2211823120.sd01.xlsx-PROST-Gene
Caption: Dataset 01 (XLSX)  Click here for additional data file
Genes (383): ZNF551, ZNF582, ZNF98, CYLC2, ZNF445, ZNF836, ZNF324B, ZNF285, ZNF442, ZNF333, ZNF287, ZNF607, ZNF558, ZNF567, TEX13C, ZNF260, ZNF43, ZNF850, ZNF534, ZNF695, ZNF528, ZNF563, ZNF700, ZNF676, ZNF334, ZNF626, ZNF124, ZNF433, ZNF765, ZNF404, ZNF311, ZNF316, ZNF714, ZNF749, ZNF439, ZNF74, ZNF286A, ZNF572, ZKSCAN5, ZNF283, ZNF25, ZNF81, ZNF669, ZNF595, ZNF268, ZKSCAN7, ZNF420, ZNF546, ZNF324, ZNF227, ZNF879, ZNF416, ZNF431, ZNF8, ZNF329, ZNF723, ZNF140, ZNF527, ZNF239, ZNF317, ZSCAN10, ZNF425, ZNF101, ZNF79, ZFP69, ZNF772, ZNF837, ZNF561, ZNF675, ZFP90, ZNF600, ZNF136, ZNF860, ZNF225, ZFP82, ZNF555, ZNF70, ZNF771, ZNF575, ZNF620, ZFP30, ZNF157, ZNF419, ZNF132, ZNF514, ZNF383, ZNF57, ZNF717, ZNF594, ZNF835, ZNF30, ZNF792, ZNF354C, ZNF547, ZNF337, ZNF682, ZNF10, ZNF20, ZNF841, ZNF611, ZNF7, ZNF571, ZNF587B, ZNF625, ZNF19, ZNF117, ZNF160, ZNF41, ZNF441, ZNF776, ZNF470, ZNF257, ZNF235, ZNF793, ZNF121, ZNF230, ZFP2, ZNF69, ZFP28, ZNF23, ZNF214, ZNF732, ZNF578, ZNF382, ZNF699, ZNF888, ZNF619, KRTAP10-8, ZNF490, ZNF584, ZNF517, GLI4, ZFP3, ZNF705G, ZNF705D, ZNF33B, ZNF253, ZNF300, ZNF304, ZNF671, ZSCAN26, ZNF655, ZNF354A, ZNF883, ZNF587, ZNF846, ZNF138, ZNF729, ZNF727, ZNF473, ZNF577, ZNF208, ZNF267, ZNF724, ZNF728, ZNF345, ZNF454, ZNF331, ZNF177, ZNF573, ZNF730, ZNF266, ZNF197, ZNF429, ZNF649, ZNF630, ZNF679, ZNF350, ZNF484, ZNF878, ZNF284, ZNF852, ZNF610, ZNF596, ZFP92, ZNF35, ZNF670, RBAK, ZNF418, ZNF248, ZNF492, ZNF585B, ZNF180, ZNF585A, ZNF175, ZNF529, ZNF621, ZNF17, ZNF705A, ZNF726, ZNF33A, ZNF430, ZNF45, ZNF559, ZNF155, ZNF660, ZNF691, ZNF264, ZNF616, ZNF791, ZNF709, ZNF708, ZNF233, ZNF85, REPIN1, ZNF222, ZNF718, ZNF624, ZNF773, ZNF100, ZNF677, ZNF91, ZNF37A, ZNF627, ZNF479, ZNF391, ZNF790, ZNF16, ZNF44, ZFP41, ZNF26, ZNF689, ZNF397, ZNF77, ZNF519, ZNF443, ZNF93, ZNF680, ZNF808, ZNF549, ZNF597, ZNF844, COL11A1, ZNF823, ZNF471, ZNF221, ZNF599, ZNF548, ZNF778, ZNF83, ZNF92, ZNF799, ZNF681, ZNF485, ZNF22, ZNF195, ZNF28, ZNF250, ZIM3, ZNF705B, ZNF544, ZNF789, ZNF417, ZNF491, ZNF273, ZNF560, ZNF133, ZNF107, ZNF461, ZNF415, ZNF543, ZNF562, ZNF169, ZNF320, ZNF721, ZNF697, ZNF678, ZNF564, ZNF211, ZNF665, ZNF805, ZNF766, ZNF737, ZNF735, ZNF468, ZNF426, ZNF556, ZNF3, ZNF780B, ZNF90, ZNF786, ZNF80, ZNF623, ZNF502, ZNF568, ZNF782, ZNF347, ZNF2, ZNF343, ZNF34, ZNF84, ZNF134, ZNF614, ZNF583, ZNF813, ZNF569, ZNF234, ZNF554, ZFP14, ZNF566, ZNF662, ZNF99, ZNF613, ZNF707, ZNF223, ZNF440, ZNF701, ZNF181, ZNF785, ZNF184, ZNF565, ZNF674, ZNF182, ZNF764, ZNF696, ZNF550, ZNF497, MZF1, KRTAP4-1, ZNF586, ZNF12, ZFP69B, ZNF135, ZNF256, ZNF189, ZNF615, ZNF774, ZNF684, ZNF875, ZNF716, ZNF14, ZNF141, ZNF480, ZNF658, ZNF880, ZNF275, ZNF763, ZNF761, ZFP37, ZFP62, ZNF736, ZNF552, ZNF254, ZNF154, ZNF780A, ZNF557, ZNF816, ZNF845, ZNF432, ZNF605, ZNF506, ZNF112, ZNF251, ZNF530, ZNF606, ZNF891, ZNF436, ZFP1, ZNF664, ZNF354B, ZNF48, ZIK1, ZNF829, PRDM9, TCHH, ZNF224, ZNF540, ZNF483, ZSCAN12, ZNF226, ZNF32, ZNF487, ZNF570, ZNF486, ZNF467, ZNF460, ZNF71, ZNF667, ZNF229, ZNF510, ZNF66, ZNF814, ZSCAN2
